Paper: PMC13757086
Source: Rummagene, which extracts columns of genes from supplementary tables. Genes are given as human symbols even where the study used another organism, and not in the table's order.

Column: 12967_2026_9137_MOESM1_ESM.csv--SYMBOL
Genes (48): AGR2, AGR3, ANXA10, ANXA8L1, AREG, BTNL8, CDH17, CEACAM6, CLRN3, CST6, CTSE, CTSV, CYP3A7, DHRS9, FAM3D, FGFBP1, GPR87, KRT15, KRT17, KRT20, KRT6A, KRT6C, KRT7, LEMD1, LGALS4, LY6D, LYZ, MYO1A, PLA2G10, PRR15L, REG4, S100A2, SACK1A, SCEL, SERPINB3, SERPINB4, SLC2A1, SPINK4, SPRR1B, SPRR3, ST6GALNAC1, TFF1, TFF2, TFF3, TNS4, TSPAN8, VGLL1, VSIG2
